Paper: PMC11882987 (part 2 of 2)
Source: Rummagene, which extracts columns of genes from supplementary tables. Genes are given as human symbols even where the study used another organism, and not in the table's order.

Column: 41467_2025_57419_MOESM5_ESM.xlsx-TFBS_transfak_cluster2-TF
Genes (487): ALX3, ZFX, RXRA, PRRX1, HLF, HMX3, SOX15, HMGA2, MNX1, CEBPZ, HMX1, BSX, MAF, TRIM28, BBX, SMAD2, FOXO4, PROP1, ZSCAN10, SOX21, ELF2, EN2, SOX8, ARID5B, HOXA13, PAX5, CCDC6, SPTBN1, ERG, LBX2, KLF7, VAX2, FOXF2, TCF3, NR1I2, ATF6, HMGA1, BCL6B, OSR2, NFYC, E2F2, STAT4, DLX2, POU3F2, FOXJ2, NR6A1, RREB1, AHR, AIRE, CTF1, EMX2, IRF6, ATF5, BARX2, XBP1, RARA, HINFP, DLX4, BARX1, HOXD9, ISX, MAFB, SIX1, ZNF350, DLX1, RARG, FOXA2, PLAGL1, ZIC2, OSR1, HOXD13, NKX2-1, BARHL2, FOXC1, ISL2, INSM1, NR1H4, KLF1, NR2F6, ETV5, HOXC6, PITX2, HNF1A, DR1, SATB1, HOXA5, RUNX3, MSX2, ZBTB4, EGR4, PBX1, IRF3, ARX, NRF1, HOXB6, HOXA3, ZNF263, CREB1, SOX12, PEBP1, MEIS3, DDIT3, GUCY2D, HOXD10, LHX3, GC, TBX5, KLF15, SOX1, ETV3, GLI3, HMBOX1, GBX2, E4F1, TP53, SNAI1, ONECUT2, EHF, GATA2, SOX9, TAL1, PITX1, NFE2, IRX5, EBF1, SP100, LHX2, ING4, MYBL1, CEBPE, HOMEZ, NFATC2, MSX1, IRF4, FOXD1, FOXJ1, MAX, ATF4, ZNF384, TFEB, HOXC9, SIX3, NF1, NR2C2, ELSPBP1, MEF2C, NR0B1, JUN, HSF2, VAX1, HOXD8, HIF1A, IRF9, E2F6, GSX2, GATA4, TCF7, HSF1, POU3F4, FOSL1, OTX1, NR5A2, ETV7, SOX30, GATA1, MAFK, YY2, FOXP3, CEBPD, ETS2, HOXA2, SOX10, VDR, MZF1, HOXC4, EOMES, RBPJ, NKX3-1, MEF2D, MYOD1, IL6, TCF4, TCF12, JUNB, EPAS1, ZNF219, FOXA3, NR4A1, NFATC1, NFE2L2, ZSCAN4, POU6F1, SOX2, CNOT3, FOXN1, TWIST1, PAX8, GATA6, OTX2, SMAD4, ERF, IKZF1, TP73, ZBTB7C, PDX1, WT1, YBX1, MLXIPL, FOXJ3, BHLHE41, KLF6, LMX1A, GCM1, REPIN1, ETV2, HOXA11, PPARA, PRDM1, SRF, NFE2L1, PKNOX2, ETS1, NFAT5, ZBTB7B, SIX4, SIX6, DLX5, ETV4, ATF2, PPARG, RFX3, FLI1, GLI1, RFX1, POU1F1, POU4F3, STAT3, HOXD12, KLF11, IRF2, IRF8, TGIF2, STAT5B, HOXB3, GATA3, MYCN, SMAD3, ESRRG, CUX1, BACH2, PHOX2B, SP2, MTERF1, EVX1, FOXF1, IRX3, KLF4, HOXA7, STAT1, RAX, KLF12, SOX13, LHX9, POLR3A, E2F3, GLIS2, ZBTB12, MYC, NKX2-2, FEV, FGF9, PLAG1, ONECUT1, STAT6, SMAD1, EGR3, CDX2, ZBTB6, ETV1, ZBTB14, SP1, LHX5, EGR1, RELA, PTEN, HBP1, SOAT1, SOX14, ZNF217, NR4A2, BARHL1, SRY, LHX8, CEBPB, SIX2, MECOM, HOXC11, ZIC3, ZNF333, MYB, FOXI1, ARHGEF7, TRIM63, PHOX2A, RFX4, DMRTA1, MECP2, RORA, LHX4, NFIL3, SREBF2, HOXA1, CEBPG, MITF, SP4, YY1, HOXC12, ZIC1, MAZ, SOX4, PATZ1, NFATC4, VSX2, IRX6, NEUROD1, ELK1, NOBOX, FOXD3, NFYA, HOXA6, ZBTB3, BPTF, KLF3, HOXB9, HOXA10, MYF6, SPI1, NR2F2, ARNT, OTP, GATA5, NHLH2, NR2F1, FOXL2, POU2F3, TEAD2, AR, JUND, POU2AF1, PAX7, PAX3, FOXM1, HOXB8, GFI1B, FOXO3, ARID5A, TLX2, TFCP2L1, SPZ1, SIRT6, KLF13, HNF1B, FOXK1, HOXC8, SOX5, RFX7, HLX, JDP2, LEF1, ZBED6, TTF1, BRF1, MEIS2, DLX3, DBX1, GTF2B, HOXB13, ZNF143, NFIX, BHLHE40, DBP, HOXD3, HNF4A, POU5F1, GLIS3, MEF2A, BDP1, PLXNA2, DMRT3, SF1, EN1, NANOG, RUNX2, ATF3, E2F1, ZNF354C, HOXC10, SPIC, ESRRA, DMRT1, PITX3, CDC5L, USP7, ESRRB, USF2, MEIS1, ALX4, CDX1, SPIB, FOXL1, ISL1, GFI1, STAT5A, PAX4, IRF5, PAX6, RARB, ATM, SOX18, HOXD11, IRX4, VSX1, HOXD1, GABPA, SOX17, IRF1, SNAI2, POU2F1, EGR2, TCF7L2, SHOX2, SOX7, HOXA4, ELF5, GSC, SREBF1, FOXO1, IRX2, HIC1, ATF1, HOXB4, HDX, PAX2, E2F4, EVX2, HOXB7, SPDEF, BACH1, HES1, SP3, TBP, ASCL2, HOXB5, FOXQ1, GBX1, BCL6, IK, GLI2, IRF7, GTF3A, ESX1, UNCX, FOXA1, HOXA9, LTF, LMX1B, GTF2IRD1, GMEB1, POU3F3, TGIF1, CTCF, NFATC3, CRX, HOXC5, CEBPA, TEF, DBX2, CREM, ARID3A, MTF1, ZEB1, MAFA, ELF4, ELF1, PKNOX1, SOX11, RUNX1

Column: 41467_2025_57419_MOESM6_ESM.xlsx-Genes_signif_LossFreqDiff-HER2E_vs_LumA
Genes (294): PDLIM2, PWWP2A, POFUT3, PRPSAP2, SYT4, KRT15, PLD6, DSG3, C1QTNF2, SLU7, KRT17, ALKBH5, WWP2, PNOC, NKX3-1, DSC1, ODAD4, PTTG1, KRT19, ASXL3, TNFRSF10C, ZNF397, DPYSL2, PPP3CC, SLIT3, HDHD2, MAT2B, ADAM28, NUDCD2, DOCK5, KCTD9, TNFRSF10A, TNFRSF13B, ATP5F1A, COG8, SNTB2, GNRH1, MAPK7, MYO15A, ADAM7, UBXN8, CLEC18A, SLC14A1, C18orf21, EPHX2, GAREM1, EGR3, VPS4A, TPGS2, KCNG2, SEL1L, SLC5A10, KLHL14, PBK, NEFM, PNMA2, ST8SIA5, KRT32, SMIM18, MED9, PPP2CB, TEX15, FBXO16, TERF2, KRTAP4-3, TTC1, TNFRSF10B, MAPRE2, EXTL3, SORBS3, MBD1, NIP7, DSG2, PSMA8, STAT5A, CHRNA2, NOL4, PANK3, MAP2K3, EBF2, SKOR2, KRT14, DUSP26, ENTPD4, RASD1, KRT36, C8orf58, TRPV2, SLC2A9, ZNF624, HAS3, PIK3C3, GABRB2, KCNJ12, MYO5B, SGCD, PARD6G, ATPAF2, FLRT2, CDRT15L2, SLC25A37, MC4R, CELF4, KIAA1328, KRT13, NUGGC, R3HCC1, CDH2, DHRS7B, FABP6, MAPK4, DSG4, FHOD3, EPN2, PTK2B, TRIM35, CNP, STMN4, ZNF24, RAI1, B9D1, ZNF287, SLC39A6, ADNP2, NOB1, WRN, CYB5B, RARS1, LGALS9B, GABRA6, GSR, SREBF1, PIGL, ARK2N, HSPB9, AQP4, GHDC, PPP1R2B, KCNH4, ATP9B, RNF122, ZNF385C, ARK2C, ACLY, HCRT, HAP1, INO80C, DNAJC7, SS18, NT5C3B, UBLCP1, CHMP7, BIN3, AKAP10, DTNA, NFAT5, CDH1, EPG5, ULK2, KRTAP4-1, IER3IP1, COPS3, CENPV, CHTF8, SLC47A2, NQO1, FBLL1, TMED6, SMAD7, IL12B, ZNF396, NT5M, SLC47A1, CDH3, HMBOX1, LLGL1, ZBED8, USP22, BNIP3L, GID4, STON2, NKIRAS2, UBB, KATNAL2, RBFA, EBF1, ESCO2, PEMT, CDCA2, DHX58, SLC14A2, TENM2, ADRA1A, DCTN6, PPP2R2A, PDF, WWC1, ADRA1B, CCNJL, ADAMDEC1, CFAP53, CCAR2, TIMD4, STC1, MRO, ZSCAN30, CCDC144A, DSG1, LEPROTL1, LOXHD1, ALDH3A1, ZNF395, GAST, MBOAT4, ELP2, RAB5C, DRG2, RNF145, MOCOS, HSBP1L1, KRT38, SACK1G, PEBP4, TTR, SLC39A14, STAT3, TANGO6, RNF112, DRC3, CCDC25, FZD3, SLC25A52, TNFRSF10D, KRT35, PIAS2, STAT5B, GABRG2, ELOA2, NPAP1, CCDC178, HMMR, TXNL4A, GALNT1, TOM1L2, MFAP4, TMEM11, ZBTB7C, INTS9, ELP3, PSTPIP2, KAT2A, PURG, SARAF, LOXL2, KRT9, ATP10B, ALDH3A2, CCNG1, CLU, RHOBTB2, GABRA1, CXXC1, SCARA5, SCARA3, NRG1, MPRIP, ZFP90, GTF2E2, NFATC1, KLHL10, NCOR1, P3H4, DUSP4, LRRC75A, RIT2, GTF2A1, SLC66A2, NATD1, JUP, RPRD1A, KLHL11, SPECC1, NEFL, NKX2-6, TTI2, B4GALT6, KRT16, RBPMS, FLCN, CHST9, SIGLEC15, MAK16, HAUS1, KRTAP9-1

Column: 41467_2025_57419_MOESM6_ESM.xlsx-Genes_signif_GainFreqDiff-HER2E_vs_LumA
Genes (512): EBLN1, AKR1C2, C9orf43, VAX1, BCCIP, PIP5K1B, TLR4, OR1L4, CNOT2, KCNMB4, MRRF, GPR33, LYZL1, L2HGDH, GOLGA1, CAMK1D, VPS26C, CCL27, THAP2, TSHZ2, KIAA1217, GUCA1A, UROS, CCDC186, ZBTB43, CRELD1, SEPHS1, LMX1B, DENND1A, TACC2, RPL35, C5, PTBP3, TOMM6, LPAR1, USP49, USP6NL, CCN5, MAPKAP1, DNAJC1, RABEPK, ZDHHC6, GPR21, LHFPL4, SHTN1, TFAM, CRB2, EPCAM, ANKRD16, FAM53B, AKR1E2, ENKUR, RBM17, RPUSD3, ABRAXAS2, CCL21, PRPH2, TBCC, AKR1C4, MEIG1, ZMYND11, CUZD1, ZNF883, BMS1, PRKACG, ZBTB26, CDK5RAP2, TEX48, MUSK, ZNF638, MSRB2, IL11RA, CBR3, SYCE1, WDR37, STPG4, GAD2, SAV1, DHTKD1, SMC5, YWHAB, ABLIM1, FOXD4L5, CCDC174, PNLIPRP3, EEF1AKMT2, WDR31, NFATC2, FAM171A1, MSH6, PTPRB, OR1B1, SIM2, HMX2, OAT, TATDN2, WFDC12, PPARG, FRS3, ATE1, SRGAP2C, DTD2, PIGP, CPM, MCM10, AKR1C8, BAG3, C6orf132, DOP1B, PGM5, ACADSB, PRRT3, TRAF1, DIP2C, PRPF4, ZBTB6, MORN5, CCL19, ATP9A, GTPBP4, PPP6C, MTMR14, WFDC5, C10orf67, POLE3, CCND3, TIMP4, CALML5, PRKCQ, KIAA1958, TAF3, TRERF1, HNF4A, UBR2, LYZ, ATXN7L3B, INIP, KLF9, TMEM252, CPNE9, SCAI, DNAI1, FAM107B, MRC1, FKBP15, PRPF18, SUV39H2, NET1, GPR15LG, GAB2, FANCD2OS, RAB11FIP2, TRPM3, COMMD3-BMI1, MVB12B, MBL2, IL15RA, EIF3A, RIPPLY3, TSEN2, MORC3, DMAC2L, TTPAL, ARPC5L, FXN, GNG10, TTLL3, ZFAND5, C10orf88, MCMBP, TLE1, FAM209B, FAM204A, NIBAN2, HSDL2, EDRF1, CNTRL, FRS2, BCAS1, PABIR1, TRHDE, OR1J2, PSMB7, LRSAM1, SLC39A12, CAMK1, MRPS10, ZNF483, RNF183, FRMD3, TMEM236, PKIG, B3GALT9, IDI1, NANOS1, UCMA, PRTFDC1, ITIH5, ENHO, SVIL, TTLL11, TEX36, FAM194C, IRAK2, ACSL5, FAM24A, ATG7, HDHD3, RAB21, PROSER2, CDC123, GFRA1, SFMBT2, LRIT2, CASP7, DOK5, PLXDC2, ZNF79, CDNF, SALL4, BEND7, ZNG1F, OR5C1, STK4, AKR1C3, TMEM268, WNT7A, FRA10AC1, BYSL, OLAH, SEC22B, WDR38, LARP4B, PSMD5, CFAP95, FRMD4A, HMX3, MAP4K5, PNLIP, NUDT5, PLEKHS1, NEBL, NEK6, SLC18A2, FGFR2, ABHD17B, ECPAS, RASEF, ADA, KCNS1, GDA, RSU1, CCSER2, IL2RA, VCPKMT, LHX2, C10orf120, TADA3, RC3H2, SPATA31F1, SPAG6, SYN2, TNFSF15, FITM2, MYORG, ATP5F1C, MKRN2OS, UBE2D1, AFAP1L2, ADARB2, LRIT1, ADGRA1, OR1K1, CDC26, DHX32, NIN, NSUN6, GHITM, IL17RC, SLC2A8, GSN, GPR26, CLDN14, SLC35E3, RAB14, BUB3, PLPP4, ALAD, ZFC3H1, VIM, MDM2, NRAP, PHYH, HRH1, ZFP37, RBM18, COMMD3, C9orf85, RALGPS1, OR1L8, TAF8, TTC3, GAPVD1, OR1L3, UGCG, DCTN3, GARNL3, SPMIP6, SETD5, NMT2, MYO3A, FOXD4L3, OR1N1, IDI2, BMI1, CAND2, FANK1, TCF7L2, EMC3, SHOC1, NHLRC2, C1QL3, TDRD1, ARL5B, ADRB1, TPH2, CACNB2, TRUB1, PTGR1, MEGF9, NR5A1, JAGN1, CALML3, MED20, MLLT10, CCDC172, NRG3, CUBN, STAM, VTI1A, FAABTP, OR1J4, ADGRD2, DNAJC25, BAMBI, SCART1, MMP21, ASB13, PRICKLE4, SUSD1, ADAM12, CDKL1, FHIP2A, OTUD1, FBXO11, OPTN, ATRNL1, FBXW2, PHF19, PABPC1L, NKX1-2, NUP210, SLC31A2, PDZD8, KCNK12, PTER, TNC, UCN3, TRIM32, FBLN2, TRDMT1, SLC31A1, PITRM1, DNAJC25-GNG10, PBX3, MKRN2, RIMS4, CCDC3, VHL, CDHR1, SEC23IP, BRPF1, TOMM34, GUCA1B, HSPA5, CYP24A1, ACBD7, KCNK18, KLF6, PAPPA, ATP6V1G1, HDAC11, VWA2, NDUFA8, SEC61A2, CEMIP2, ASTN2, PTF1A, KCNK15, HLCS, HSPA12A, PIP4K2A, BSPRY, RGR, MSH2, CIDEC, ARID3C, PTAR1, SERINC3, GALT, LHX6, ZBTB34, IL17RE, RPL12, HEATR5A, CELF2, ZRANB1, SLC46A2, SKIDA1, IQSEC1, FBH1, SIGMAR1, BRINP1, C10orf90, FAM219A, OGG1, ARPC4-TTLL3, GPAM, ZFP64, CPSF6, IKZF5, ENO4, ARPC4, ARMC3, KIF24, TJP2, CPXM2, NR6A1, TBC1D15, VGLL4, RPP25L, PTGS1, AKR1C1, STOM, ATL1, CTBP2, OR1N2, BRK1, HABP2, GPR158, CNTFR, DAB2IP, PSTK, RABGAP1, MINDY3, DCLRE1C, CYP2E1, STRBP, OLFML2A, ECHDC3, WDR11, CALM2, GATA3, OR1L1, YEATS4, ST8SIA6, KIN, FANCD2, CHAF1B, TUBAL3, R3HDML, ITGA8, PFKFB3, RPL32, NUDT2, PI3, ENTREP1, GDAP1L1, CHST15, HACD1, UPF2, FOXD4L6, HSPA14, FAM24B, WHRN, RPP38, TASOR2, CACUL1, SNX30, PFKP, ARHGAP21, WAC, GGTA1, INPP5F, RAF1, ANGPTL2, ITIH2, RGS3, PRLHR, SOS2, SVEP1, PTPRR, TMEM40, OR2K2, THNSL1, THUMPD3, ZNF33B, NSMCE4A, C9orf57, TNFSF8, LHPP, GDI2

Column: 41467_2025_57419_MOESM6_ESM.xlsx-Genes_signif_GainFreqDiff-HER2E_vs_LumB
Genes (180): OR13J1, MVB12B, PITRM1, UNC13B, GNG10, CA9, CCDC107, SPATA31F1, NUDT2, MAPKAP1, ASTN2, PTGR1, POLE3, BSPRY, RABGAP1, SIGMAR1, SIT1, RPL35, SPATA31G1, NET1, TNC, GAPVD1, ATOSB, CIMIP2B, OR1L3, OR5C1, CREB3, SPMIP6, GALT, DNAJC25-GNG10, TPM2, PHF24, PHF19, SUSD1, TRIM32, MYORG, KIAA1958, C9orf43, DNAJB5, UCN3, ANGPTL2, TTLL11, AKR1C1, IL2RA, OR1J2, TXN, DNAJC25, HDHD3, OR1K1, PPP6C, ADGRD2, KLF6, CDC26, RGP1, BRINP1, TESK1, IL11RA, SLC31A2, LHX6, KIF24, GOLGA1, FBXW2, CCL19, DENND1A, DCTN3, WDR38, DAB2IP, TNFSF15, UGCG, PALM2AKAP2, TAF3, TLN1, SPAG8, ZBTB6, SCAI, SLC46A2, PIGO, AKR1C4, PRPF4, OR1L8, GGTA1, CDK5RAP2, FAM219A, OR1N1, ARPC5L, IL15RA, C9orf152, CD72, OR2S2, PBX3, VCP, ARID3C, RC3H2, SEC22B, AKR1C3, ZBTB34, MUSK, ECPAS, CCL27, TXNDC8, HINT2, LPAR1, INIP, PSMB7, GAS1, CNTRL, TEX48, C5, STRBP, RGS3, ZBTB43, ZFAND5, OLFML2A, STOM, TUBAL3, ZNF883, FBH1, ZFP37, OR1N2, GBA2, SRGAP2C, GPR21, TRAF1, PTBP3, ACTL7B, OR1L1, NR6A1, STOML2, FKBP15, FAM221B, TMEM8B, MSMP, B3GALT9, WDR31, RPP25L, RAB14, ZBTB26, ACTL7A, RUSC2, CRB2, PAPPA, SPAAR, ALAD, OR2K2, OR1B1, HRCT1, CCL21, LHX2, SNX30, OR1J4, NEK6, TNFSF8, RABEPK, DNAI1, RBM17, HSDL2, NPR2, SLC31A1, SVEP1, AKR1E2, AKR1C8, MEGF9, GSN, ZNF483, CNTFR, PFKFB3, FANCG, ARHGEF39, OR1L4, SHOC1, HSPA5, RNF183, NR5A1, RALGPS1, TLR4, ENHO, ZNF462, AKR1C2, ANKRD16, PSMD5

Column: 41467_2025_57419_MOESM7_ESM.xlsx-Caveman_Drivers-VD_Gene
Genes (29): PML, CDH10, NCOR1, PIK3CA, SETD1B, ERBB3, RB1, FGFR2, KMT2C, GATA3, BIRC3, CDH1, ERBB2, PTEN, STAG2, TBX3, ZMYM3, KMT2D, TP53, FBLN2, FOXA1, MAP3K1, AKT1, LARP4B, ZNF331, SPEN, LRP1B, RUNX1, STAG1

Column: 41467_2025_57419_MOESM7_ESM.xlsx-Pindel_Drivers-VD_Gene
Genes (11): FOXA1, ATM, ROBO2, TP53, MAP3K1, PIK3CA, PTEN, ERBB2, CDH1, RB1, TBX3

Column: 41467_2025_57419_MOESM7_ESM.xlsx-BRASS_Drivers-gene1
Genes (44): GRIN2A, ZNF385B, TADA2A, ID3, CLTC, CDKN2C, STAG1, EMSY, MARCOL, ELL, RUNX1T1, ZNF345, CCDC170, HADH, PTPRD, MGMT, BTG1, KDM4C, STK11, OTULIN, ZNF717, SETD2, ESR1, EBF1, LRP1B, PTEN, NCOR1, BRCA2, MORN1, PTPRC, ZFPM2, CCN4, MAP2K4, TPM3, PRDM1, IGF1, RAD51B, HNF1A, MSH2, WRN, CASP9, MAGI1, PALM2AKAP2, EXOC4

Column: 41467_2025_57419_MOESM7_ESM.xlsx-BRASS_Drivers-gene2
Genes (47): PTPRT, KLHDC8A, ROBO2, CYP2J2, CHCT1, BAX, IGF2BP2, FBXW7, RSPO2, NCOR1, NRG1, BRIP1, PTPRD, MGMT, CNTNAP2, PTEN, PPP6C, PAX5, NDRG1, RAD51B, RALGAPA2, LRP1B, ESR1, GPC5, GRIN2A, PIAS4, PATJ, LEF1, ZNRF3, CLTC, FANCD2, TSC2, SETD2, EPS15, QKI, BCAS3, PATZ1, N4BP2L1, RUNX1, SPOP, EBF1, STAG1, SOBP, DROSHA, CSMD3, CDH10, GAPVD1

Column: 41467_2025_57419_MOESM7_ESM.xlsx-BRASS_Drivers-DriverGene
Genes (51): ROBO2, IGF2BP2, DROSHA, QKI, CSMD3, NDRG1, RAD51B, PTPRC, GPC5, BAX, CDH10, RSPO2, CLTC, PATZ1, ID3, ESR1, EPS15, LRP1B, STK11, NCOR1, PAX5, MAP2K4, PPP6C, BRIP1, RUNX1, EBF1, TPM3, MSH2, HNF1A, SETD2, TSC2, BRCA2, PTPRT, NRG1, SPOP, FBXW7, RUNX1T1, PTEN, ELL, MGMT, PRDM1, ZNRF3, CASP9, GRIN2A, BTG1, PTPRD, CDKN2C, LEF1, STAG1, CNTNAP2, WRN

Column: 41467_2025_57419_MOESM7_ESM.xlsx-AllCodingPindel-VD_Gene
Genes (143): MAP3K1, IGFBP5, ATXN7L1, IL38, RAPH1, MED24, TECPR2, MT-ND1, KRT18, EFHD1, GHITM, AHDC1, ASTN1, AP5M1, USP6NL, TP53, HEXIM1, NALF2, ALX1, ANKRD10, PIGO, CPB1, CCDC150, ZNF850, HSPA9, GSTT4, HLA-C, GPAT4, MEX3A, RAI1, PLCB4, ARID4A, INTS13, TRIM56, SERHL2, KCNMB1, ROBO2, MT-CO2, ZNF718, SPPL3, PTEN, COL12A1, CKM, ADAM23, FASN, KRABD3, ATP13A4, MYH10, OR11H2, RUNDC1, NIPBL, CYBB, RB1, MYO1G, AGAP6, ANK1, FMR1, MYO7A, IRX3, DACT2, ZUP1, VPS13C, AVL9, KPNA7, MS4A10, DNTT, ZFPM1, GOLGB1, LAMA5, DST, LRIG1, CIRSR, DNAH1, UBA2, IPO7, CALCRL, FCRLB, LILRB1, DEPDC1, ARHGEF16, TLK2, ACSM2A, PTN, TRIM46, ERBB3, EIF2B3, ZNF814, BRINP3, NR2F1, ARHGEF10L, PRP4K, MYO18A, WWC1, ILF3, HLF, CLK3, ZNF594, BRD4, TK1, TBX3, OBSCN, ARK2C, ATM, HERC3, IFT27, PIK3CA, SMAD5, RERE, ZFP36L2, MT-ND6, GIGYF1, TTC3, AQP12A, TMTC2, HMGN2, SUPT16H, IRAK1, CTAGE15, GREB1, ERBB2, DEGS2, SKAP2, CLCN7, APOBEC3C, DDX17, MUC16, KRT19, FOXA1, MAP3K3, LTBP3, SLCO2B1, CDH1, POMK, RIC8A, DOCK1, EFR3A, MGAT2, SMTN, PRPF6, TYW1B, CCDC88C, KIF4B, USP34

Column: 41467_2025_57419_MOESM9_ESM.xlsx-Figure_4_-_Panel_G-gene
Genes (55): NF2, TP53, FGFR2, CCNE1, PALB2, ERCC4, PTEN, ARID1A, MLH1, CCND1, KRAS, RUNX1, FOXA1, FBXW7, AKT2, GATA3, STAG2, SPEN, BRCA2, TBX3, AXIN1, ERBB3, CDK6, ZFP36L1, ATRX, ZNF217, PHF6, APC, MYC, STK11, CASP8, ATM, PIK3CA, XBP1, ATR, ZNF703, MAP3K1, CIC, CDH1, PREX2, CCND3, ASXL1, SF3B1, ESR1, AKT1, RB1, MDM2, GNAS, PRDM1, EGFR, ERBB2, CBFB, SMARCA4, NCOR1, CREBBP

Column: 41467_2025_57419_MOESM9_ESM.xlsx-Figure_4_-_Panel_K-Gene
Genes (846): PHF19, OR1L1, EEF1AKMT2, SETD5, SPMIP6, PRKACG, ATRNL1, CHST9, RAF1, ARHGEF39, TBC1D15, FOXD4L5, OR1L8, SUSD1, CHAF1B, GARNL3, STAM, DHRS7B, CPXM2, FRA10AC1, PRPSAP2, MINDY3, PRLHR, ATP10B, TRIM35, COMMD3-BMI1, CYB5B, HSPA14, KATNAL2, RABGAP1, COG8, TNFSF8, BUB3, ADGRD2, TRPV2, C18orf21, KRT9, UBB, MC4R, ALDH3A2, PBX3, SHTN1, OR1L3, SGCD, SREBF1, ZFP90, SNX30, TTR, ATP5F1A, PIGO, DSG1, ADRB1, PEBP4, CREB3, FAM204A, CUZD1, MAP2K3, CLU, KRT15, KRT16, HSPA12A, KCNK18, HMBOX1, NMT2, TTPAL, ZNF883, GALT, PIP5K1B, PABIR1, NKX1-2, ATXN7L3B, NHLRC2, ZNG1F, HCRT, DUSP26, NIBAN2, TTLL11, PRRT3, NIP7, BSPRY, MDM2, STOM, KRT13, CCAR2, ST8SIA6, CNTRL, TRHDE, SEPHS1, FLCN, RAB21, INTS9, PTAR1, UNC13B, SNTB2, TMEM236, DIP2C, STAT5A, FABP6, ZNF396, CELF2, BMS1, PNMA2, KCNMB4, FANCD2OS, RPL32, CCDC172, GFRA1, PSTPIP2, OR1J2, TOM1L2, NKX2-6, OTUD1, ODAD4, OR1J4, GAS1, VPS4A, UBLCP1, CNOT2, FRS2, DRG2, BRINP1, IRAK2, PITRM1, LGALS9B, ZFAND5, RHOBTB2, PPP2CB, C10orf120, EBLN1, SLC2A8, C5, WWC1, HMX2, CHST15, SERINC3, PSMD5, GPAM, ATP6V1G1, TMEM11, NKX3-1, FBXW2, DAB2IP, KLHL14, KRT19, PTTG1, RGS3, STAT5B, NEBL, RGP1, MORC3, CDC123, GAB2, TOMM6, CCDC178, SRGAP2C, SLC25A52, THNSL1, VCPKMT, B3GALT9, FRS3, TIMP4, AQP4, TNC, ECHDC3, FANK1, EDRF1, IKZF5, ZNF79, ATP9A, ITGA8, COPS3, STMN4, LOXHD1, PHF24, OR1B1, CHTF8, PDZD8, RAB5C, TSHZ2, RNF145, MSH2, MKRN2OS, NCOR1, RSU1, GABRB2, JUP, IL17RC, PSMB7, FAM107B, MAP4K5, ZNF287, PGM5, CDNF, CPM, CCL21, IER3IP1, INO80C, MCMBP, DCTN3, PRPF4, SAV1, NRG1, GDA, LYZ, OR1N2, SLC25A37, NR6A1, EBF2, MCM10, RIT2, CCN5, R3HDML, LHFPL4, NATD1, PSMA8, PTGR1, CDRT15L2, SKOR2, NUP210, CDKL1, FOXD4L6, SVIL, HNF4A, TMED6, HDAC11, SLU7, CTBP2, LRRC75A, ITIH5, WDR31, MTMR14, MAPRE2, KCNK15, TMEM268, SLC39A14, R3HCC1, ELP3, TNFRSF13B, MSRB2, NUDT2, TFAM, GALNT1, FITM2, GNG10, DNAJC25-GNG10, PWWP2A, PAPPA, VIM, KCTD9, ZBTB7C, PPP3CC, BRPF1, MVB12B, PPARG, RASD1, VAX1, BYSL, GUCA1B, TACC2, NUGGC, SLC31A1, RABEPK, UCMA, HDHD3, USP6NL, HABP2, PTK2B, SORBS3, NANOS1, VWA2, CUBN, C10orf88, PTBP3, GATA3, RPUSD3, NT5M, AKAP10, CCSER2, SLC35E3, NFATC2, POFUT3, ZBTB6, TNFRSF10C, MEGF9, ANKRD16, EPCAM, NSUN6, NDUFA8, SACK1G, TUBAL3, ELP2, EGR3, CYP2E1, RGR, CACNB2, EXTL3, C9orf85, TPGS2, DSG2, ATL1, ENTREP1, NRAP, ENHO, MRC1, EBF1, THAP2, HMMR, TOMM34, RPL35, BIN3, ANGPTL2, ALAD, GSR, SLC5A10, PURG, ZSCAN30, PIGL, GPR158, DHX32, WFDC12, OR1K1, CCDC3, KRT35, BAG3, B4GALT6, YEATS4, NFATC1, MLLT10, NPR2, CDC26, PTPRR, DNAJB5, LHX6, GPR15LG, HSPB9, DSG3, ELOA2, DCTN6, DNAJC7, ARID3C, OR2K2, ARPC4-TTLL3, PRPH2, SMIM18, CALML5, DSC1, ADGRA1, NR5A1, BMI1, SLC14A2, AKR1E2, OR2S2, C10orf67, GID4, TNFRSF10B, WWP2, HSDL2, ATP9B, IDI1, GAREM1, CHMP7, VHL, SYN2, TPM2, CAMK1D, EPN2, ZNF624, KLHL11, FHOD3, P3H4, KRT32, ST8SIA5, ARPC4, ZBTB43, ENKUR, SIT1, LPAR1, EPHX2, KRT14, DPYSL2, SCARA5, NOL4, PPP1R2B, RAI1, TRUB1, MYO5B, ZFC3H1, MRO, CRELD1, IL2RA, RBFA, TCF7L2, NOB1, KLF6, MBL2, EPG5, CXXC1, TIMD4, KRTAP4-1, MOCOS, GSN, ZNF483, ZNF462, PRKCQ, STK4, ZNF33B, RPP25L, FAABTP, STPG4, CCDC174, MRPS10, OAT, KIAA1328, PNLIPRP3, HSPA5, L2HGDH, ABRAXAS2, DOCK5, GPR33, ZNF385C, TDRD1, VPS26C, RARS1, DMAC2L, CPSF6, PLXDC2, ADAM12, UCN3, TPH2, FAM53B, FAM24A, ATG7, TEX48, PRTFDC1, TRPM3, GDI2, HDHD2, ADAM28, MKRN2, DRC3, OLFML2A, ULK2, ARL5B, GBA2, GABRG2, GNRH1, MPRIP, DTD2, CDHR1, UROS, LHX2, OPTN, TERF2, PBK, COMMD3, C6orf132, NIN, WFDC5, MRRF, TANGO6, GUCA1A, DNAJC25, IL17RE, VTI1A, C1QL3, EMC3, FBXO11, TNFRSF10A, KCNS1, WDR11, SARAF, TMEM40, CDK5RAP2, ADAM7, DSG4, STC1, CA9, CLEC18A, KRT36, SLC47A1, GHDC, CAMK1, BEND7, MYO3A, CASP7, RBM18, WAC, TEX15, CDH2, BNIP3L, PLD6, FBLN2, PHYH, SLC46A2, MAK16, ATP5F1C, ZFP64, CCDC107, NQO1, ARHGAP21, ARK2N, STOML2, SLC2A9, MUSK, MED9, ALKBH5, KCNG2, TATDN2, PFKFB3, OR13J1, MSMP, ARPC5L, TAF3, SPAG8, LEPROTL1, DUSP4, NET1, NT5C3B, RPRD1A, RNF183, TTI2, HMX3, TMEM8B, CBR3, PRPF18, ECPAS, DNAI1, GTPBP4, LLGL1, ZBED8, IL11RA, SCARA3, MYO15A, TRAF1, PPP2R2A, GAD2, HAS3, PIP4K2A, ABHD17B, SMAD7, RPL12, ITIH2, NSMCE4A, AKR1C1, KAT2A, FAM219A, LHPP, WHRN, LARP4B, POLE3, FZD3, KLHL10, CCDC186, BCCIP, PLPP4, SCART1, MYORG, TNFRSF10D, SUV39H2, MBD1, INPP5F, KIAA1958, PIAS2, FRMD4A, SS18, ASB13, PNOC, PALM2AKAP2, ZNF397, RASEF, USP22, TTC1, CACUL1, GDAP1L1, CENPV, CRB2, CDH3, SPAAR, ZDHHC6, HLCS, PTER, PI3, GPR21, TXNL4A, LYZL1, C10orf90, KRT38, DHTKD1, YWHAB, UBR2, INIP, DOK5, GTF2A1, ACADSB, ATOSB, C1QTNF2, BAMBI, CFAP53, OR1N1, KRT17, PLEKHS1, ADNP2, MAPKAP1, CCNG1, CCL19, ACTL7B, GAST, TNFSF15, TMEM252, IQSEC1, TRERF1, TBCC, C9orf43, NKIRAS2, SPATA31G1, PFKP, ADRA1A, TADA3, ZNF24, GABRA6, DNAJC1, C9orf152, LRIT1, RNF112, FOXD4L3, NUDT5, CCDC144A, ASTN2, SEC23IP, RBPMS, RNF122, CDH1, SYT4, SEL1L, JAGN1, CLDN14, SLIT3, TLN1, PTF1A, MBOAT4, SOS2, FANCG, ACLY, MED20, KRTAP9-1, ZNF638, TASOR2, ENO4, SPAG6, ABLIM1, SMC5, PDF, RIPPLY3, GTF2E2, PKIG, ASXL3, NFAT5, ACBD7, SIGMAR1, SPECC1, KCNH4, WNT7A, TTLL3, SLC31A2, EIF3A, ZNF395, CFAP95, HEATR5A, CYP24A1, TXN, ZMYND11, ZRANB1, ZFP37, FBH1, TXNDC8, TRDMT1, TJP2, HSBP1L1, AKR1C3, SLC47A2, WDR38, CD72, UBE2D1, SALL4, HRH1, UBXN8, GOLGA1, NRG3, KIN, FAM209B, SLC18A2, FAM171A1, TLR4, CAND2, KRTAP4-3, SKIDA1, ADAMDEC1, PIGP, HRCT1, ALDH3A1, FAM24B, KLF9, PARD6G, MMP21, CALML3, GGTA1, HAP1, ADA, LMX1B, KCNK12, FAM194C, PPP6C, WDR37, RBM17, GHITM, SPATA31F1, SLC14A1, FGFR2, USP49, NEFL, SFMBT2, SIM2, DENND1A, CEMIP2, PIK3C3, TLE1, OLAH, PDLIM2, FHIP2A, CCND3, HACD1, ZBTB26, SEC61A2, FRMD3, THUMPD3, MAPK4, CNTFR, TENM2, NEK6, ESCO2, RAB11FIP2, SVEP1, KIF24, PANK3, PTGS1, SHOC1, MAPK7, MSH6, IL12B, MAT2B, PTPRB, SLC66A2, PEMT, RAB14, CHRNA2, SIGLEC15, KIAA1217, KCNJ12, ATE1, TAF8, LOXL2, OGG1, FANCD2, VGLL4, HINT2, TSEN2, B9D1, CCDC25, OR1L4, FAM221B, PNLIP, GPR26, CCNJL, DTNA, C9orf57, CIDEC, BCAS1, VCP, SEC22B, RUSC2, ADRA1B, STAT3, TESK1, FBLL1, HAUS1, RALGPS1, DOP1B, CNP, ARK2C, MEIG1, SLC39A12, CCL27, STRBP, ZBTB34, SCAI, ENTPD4, AKR1C2, CIMIP2B, CDCA2, GABRA1, RIMS4, NPAP1, RC3H2, WRN, CELF4, PROSER2, STON2, IDI2, OR5C1, MFAP4, FKBP15, SYCE1, CPNE9, ARMC3, NUDCD2, PSTK, ADARB2, ACSL5, BRK1, C8orf58, PRICKLE4, RPP38, MORN5, UPF2, ATPAF2, UGCG, TEX36, DHX58, LRSAM1, FLRT2, CALM2, IL15RA, AKR1C8, AKR1C4, TRIM32, TTC3, FXN, FBXO16, AFAP1L2, GAPVD1, DCLRE1C, SLC39A6, PABPC1L, LRIT2, NEFM, ACTL7A

Column: 41467_2025_57419_MOESM9_ESM.xlsx-Figure_5_-_Panel_J-gene
Genes (41): CCND1, ERBB2, PRDM1, ATRX, RB1, PREX2, FBXW7, KRAS, TBX3, AKT2, MYC, ARID1A, TP53, CASP8, MAP3K1, AKT1, RUNX1, NF2, ZNF703, ZNF217, SMARCA4, BRCA2, SF3B1, ASXL1, FOXA1, GNAS, FGFR2, XBP1, CCND3, CCNE1, ATR, STK11, PIK3CA, NCOR1, ESR1, CIC, GATA3, ERBB3, EGFR, MDM2, APC
